Paper: PMC11352740
Gene lists read by software from the paper's tables and supplementary files (Rummagene). Names were converted to human gene symbols, whatever the organism studied; row order is not kept.

Column: cimb-46-00538.nxml-Table_1-Type
Genes (14): SDHB, SDHA, SDHAF2, SDHC, CDKN1B, TSC2, PRKACB, IGSF1, PDE11A, PAM, PRKACA, TMEM127, CDH23, SDHD
